Source: Rummagene, which extracts columns of genes from supplementary tables. Genes are given as human symbols even where the study used another organism, and not in the table's order.

Genes (43): ADGRB2, ALPK1, APCDD1L, ARHGEF19, ARMH1, ARSB, BCL11B, BRDT, CCDC185, CHRNA4, CLVS1, COL4A2, EBF2, ERICH1, FES, FXYD5, GDF9, GPR35, HIVEP3, KCNJ15, KLHL8, LIAT1, LIMS2, LRPAP1, LSP1, MAGI2, MIB2, NHERF2, NR4A2, NRXN1, NTNG1, PAX2, PIGQ, PUS7L, RBFOX3, SCAND3, SH3RF3, SLC35F3, TBCA, TEX101, TLE2, USP43, WNT5A
Column: 13148_2025_2029_MOESM1_ESM.xlsx-Table_S2-Unnamed_12

Paper: PMC12763936
